Paper: PMC13798096
Gene lists read by software from the paper's tables and supplementary files (Rummagene). Names were converted to human gene symbols, whatever the organism studied; row order is not kept.

Column: pnas.2625362123.sd04.xlsx-Sheet0-Unnamed_0
Genes (249): ACKR1, ADAMTS13, ADAMTS3, ADAR, ADGRV1, ADH5, AHI1, AIM2, AMH, ANXA2, APP, ARID5A, ARK2C, ARNT2, ASH1L, ATF5, ATRX, AURKA, AURKB, BCAP31, BCL10, BLM, CALCA, CALM3, CAMK2D, CAMK2G, CASR, CD300LD, CDC73, CDH3, CDK19, CDK7, CEACAM1, CEBPB, CEP250, CFTR, CHD1, COL12A1, COL5A1, COMP, COPS5, CREB3L4, CRX, CSF3, CSRP3, CYGB, CYP2C9, DCAF1, DEPDC1, DIO3, DNMT1, DUSP14, ECSIT, EGF, EIF2AK3, EIF4B, EMD, EP300, EPHA2, ERCC6, ERN1, ESR1, ETV7, FAM3B, FAS, FBXO8, FGF2, FOXL2, FOXO4, FOXP3, GATA5, GATA6, GCDH, GLA, GLI1, GLI3, GNA15, GNAQ, GNB2, GPR151, GPSM1, GRN, H1-2, HBB, HBG1, HCAR1, HDAC10, HGF, HIPK2, HMGN2, HPS1, IFNAR1, IFNB1, IFNG, IGF1, IKBIP, IL1A, IL33, IL36A, IL36B, IL4, IMMT, IRAK3, IRAK4, IRF3, ITGA3, ITGA4, JAK2, KCNJ10, KDM5C, KLF5, KLF6, KLHL21, KRAS, LAYN, LGALS1, LRP8, MAP2K1, MAP3K3, MAP3K8, MAPKAP1, MAPKAPK5, MARK2, MBNL1, MBTD1, MECP2, MED21, MED7, MIB2, MITF, MKNK1, MLXIP, MRTFB, MS4A1, MYC, MYH3, MYO6, NFATC2, NKX2-1, NMU, NOD2, NPM1, NR1D1, NR1H4, NSD1, ORMDL3, OSM, PAF1, PALMD, PCNT, PCYT1A, PDLIM1, PDX1, PF4, PIK3CA, PIWIL4, PKHD1, PLA2G4D, PML, PNKD, POLDIP2, PPP2R5C, PPRC1, PRKAA1, PRKAA2, PRL, PSMB10, PSMB11, PSMB8, PSMB9, PTGER4, PYGO1, RAF1, RBM3, RC3H2, REL, RELA, RELN, RHO, RNASEH2B, RNASEL, RNF138, RRAS2, RTKN, S100A6, SERPINB3, SERPINE1, SFTPC, SHARPIN, SIM1, SIN3B, SIRT1, SIRT2, SMARCA4, SOD1, SOX5, SPMAP1, SPOP, SSRP1, ST3GAL4, STC1, SUCNR1, SUMO2, SUMO3, TAF4B, TAL1, TANK, TBK1, TBP, TEAD1, TEAD2, TEAD3, TEAD4, THPO, THRAP3, TICAM1, TIFA, TIGAR, TJP1, TJP2, TLR1, TLR3, TLR7, TLR9, TNF, TNFRSF1A, TNFRSF1B, TNFSF11, TNK1, TRADD, TREM2, TREX1, TRIM38, UPF2, USF1, USP48, UXT, VCAN, VHL, VLDLR, VRK2, VWF, WFS1, YAP1, YBX1, ZC3H12A, ZIC2, ZNF106, ZNF224
